Paper: PMC7212863
Gene lists read by software from the paper's tables and supplementary files (Rummagene). Names were converted to human gene symbols, whatever the organism studied; row order is not kept.

Column: vdz028_suppl_supplementary_material.docx-1-Gene
Caption: 20 in more than half of the cases including both angiomatous and microcystic meningiomas (**Supplementary Table 1**)  Click here for additional data file
Genes (61): AARS1 ABCA3 ACTRT2 ADGB ADHFE1 AMER3 ARAP2 ARL5B CCDC107 CD1E CHD9 COMMD8 CPSF6 CSN3 DIAPH1 GALNT12 GGT5 GHRHR GPR149 HSD17B2 HYI IPO8 KCNB2 KLHDC9 KRTAP29-1 MALRD1 MATN1 MED13L MRE11 MYO5B PCARE PEX19 PRRC2C RALGPS2 RC3H1 ROBO2 RYR1 SAG SCRT1 SEMG1 SLC16A12 SLC16A8 SOD1 STAM SYNE1 TAS1R3 TBATA TDRD9 TEAD2 TENM2 TMEM229A TRAF7 TRHR TSNAX USP26 USP45 VPS51 VWA8 YIPF1 ZFC3H1 ZZEF1
